Paper: PMC12132867
Source: Rummagene, which extracts columns of genes from supplementary tables. Genes are given as human symbols even where the study used another organism, and not in the table's order.

Column: JAH3-14-e037531-s001.xls-d-_Tracks-TFs-Unnamed_5
Genes (9): EP300, FOSL2, GATA3, GTF2F1, JUND, NFIC, RXRA, TCF12, TEAD4
